Gene lists read by software from the paper's tables and supplementary files (Rummagene). Names were converted to human gene symbols, whatever the organism studied; row order is not kept.

Genes (12): ATF2, TWIST1, MAP2, CDH1, CCNE1, SERPINH1, WNT1, CASP3, TP53INP1, PKM, PTEN, PDCD4
Column: fmolb-08-758337.nxml--Target
Caption: in the different stages of cervical cancer progression and their effect on cellular pathways (**Table 2**)  Relevant target genes for dysregulated miRNAs in cervical cancerCDH1TWIST1SOC5/PDCD4PTENWNT1MAP2STIR1HSP47CCNE1CASP3DNMT3aTP53INP1WTX, β-CateninATF2PKM2

Paper: PMC8703027
